Paper: PMC9544120
Gene lists read by software from the paper's tables and supplementary files (Rummagene). Names were converted to human gene symbols, whatever the organism studied; row order is not kept.

Column: BPH-179-4709.nxml--Tyrosine_kinase
Caption: Since the target screen identified DDR**2**  Correlations for DDR2 expression with autophagy markers after stratification into different tissue characteristics of the aortic valveRhoRUNx2ULK1ATG9AATG10ATG12ATG14
Genes (10): DDR2 SRC DDR1 TEK HCK LYN MAPK8 LCK KDR EPHB4
